Source: Rummagene, which extracts columns of genes from supplementary tables. Genes are given as human symbols even where the study used another organism, and not in the table's order.

Genes (176): RPS6KC1, TAGLN, MCM6, NEBL, CNKSR1, RSRC2, FOXN1, IL12RB2, APRT, SLC24A2, ENDOU, MIA3, ZC3H8, RAP1GAP, PREX2, VCAN, PPA2, UVSSA, ABCB11, FRAS1, PARP3, XPC, CXCL6, CNTNAP3B, MFF, MYO1A, EHHADH, ABCB8, DGKZ, SLC3A2, ARFGAP2, MCCC1, AFAP1L2, LIPH, RABIF, BPIFB1, VPS13B, SORBS1, FRYL, PYGM, HAS1, CNGB1, GTF2F2, CHKB, OR6N2, ACAD10, TPH1, ZNF99, EPHB4, DMPK, OR1F1, NUP188, TRMO, EVC2, EVX2, CNDP2, TAS1R1, MYH8, USP29, FBXO30, ALS2, ZG16, OR51I1, SLC5A10, SPEG, ESPL1, FRG2C, HLA-A, KIF27, POMT2, DHRS11, ZNF644, DVL2, FRMPD1, KIAA1143, ZNF491, EXOC4, HILPDA, FAM161A, SLC6A9, LRP12, ZNF737, METTL22, ALX4, SCRT2, IQCF1, PLA2G4B, DHDH, STAC3, ZNF574, ASPG, EPHA6, GSR, IGSF9, MSC, MCTP2, ALG9, BEND4, CILK1, BRWD1, PACSIN3, SMC1B, DSG4, AMPD2, FBXO28, DCTN2, MARS1, SPTBN5, DOK2, DNAH3, MYH14, BTN3A2, LBH, CNP, MEI4, CBFA2T3, MYH7B, MUC4, RLN3, RUBCN, CDC50B, FCRL3, CEP57L1, MAGI1, ADAMTSL5, SNX17, TTR, TATDN3, PLCL1, RDH5, WIPI1, CEP152, TBC1D9B, C1QL1, LTB, ARID3C, FLT1, KCTD4, ERCC4, ACOT8, TEP1, BTNL2, WDR41, SGSM2, GALE, PRDM15, TRMT5, CTSZ, JMJD7-PLA2G4B, WHRN, PWP2, RHCE, COCH, CDHR2, ELN, HSPG2, DCSTAMP, HBE1, HRK, PLIN4, MCAT, SLC46A3, ADGRV1, POSTN, CDC42BPG, CCL4, CHSY3, BBOF1, TUBA3E, PCDH15, GSTM5, EMID1, DSC3, SELENBP1, BCL2L13, NELL1
Column: Table2.xlsx-exomes_hg38_2023-04-20-gene_symbol

Paper: PMC11442429
